Paper: PMC4565666
Source: Rummagene, which extracts columns of genes from supplementary tables. Genes are given as human symbols even where the study used another organism, and not in the table's order.

Column: pone.0137255.s001.docx-0-Symbol
Caption: 2-ΔΔCt. Specific primer sequences (IDT, USA) for the genes investigated can be found in **S1 Table**  Primer Sequences.Primer sequences for Q-PCR conducted in this study.(DOCX)  Click here for additional data file
Genes (39): ICAM1, ZFX, ADIPOQ, CD44, MOSPD1, ENO2, NCAM1, PPARG, SOX1, POU5F1, PAX3, CD24, SOX5, MEF2C, MAP2, ITGA3, SOX9, BGLAP, NES, CD200, ACTA2, PAX9, GFAP, CDH2, NGFR, COL1A1, HES1, FN1, KLF4, NRP1, CD36, NANOG, SOX6, NT5E, TUBB3, CD14, S100A4, S100B, NKX3-2
